Paper: PMC12310040
Gene lists read by software from the paper's tables and supplementary files (Rummagene). Names were converted to human gene symbols, whatever the organism studied; row order is not kept.

Column: pone.0329226.s002.pdf-0-TF
Genes (30): CREB3L1 ATF7 ATF1 CREM CEBPG BMAL1 CREB3 ATF3 BATF BACH1 CTCF CEBPA CEBPD E2F8 BCL6B BHLHE40 E2F6 BCL6 BHLHA15 ATF4 EBF1 E2F5 EGR1 CUX1 DDIT3 ATF2 CLOCK CEBPB CTCFL CREB1

Column: pone.0329226.s002.pdf-1-ELF1
Genes (31): ESR1 ETV6 FOXK1 FOXQ1 FOXP2 GATA3 ETV1 FOSL1 FOXP1 FOXA2 GABPA ETS1 ELF3 ELF4 ELF2 FOS FOXA1 FOXO1 ELK1 FOSL2 FOXK2 ESRRA FOXF2 GATA4 FOXJ3 ETV4 ETV5 ELK4 FOXA3 GATA2 GATA1

Column: pone.0329226.s002.pdf-2-GFI1
Genes (31): GZF1 HLF GMEB1 KLF13 JUNB HNF4G KLF12 HIC2 HSF2 HIC1 IKZF2 HOXD13 IRF1 GFI1B KLF10 GLIS1 HINFP KLF1 KLF9 IKZF1 HNF4A KLF4 JUND HNF1B GTF2I HNF1A JUN KLF8 IRF2 LEF1 HMBOX1

Column: pone.0329226.s002.pdf-3-MAFF
Genes (31): NFYB MEF2D NFIB MEIS1 NR3C1 MAFG NR2C1 NFIC MEF2A MZF1 NFYA MAZ MYC NR2F2 NR2C2 MXI1 MAFK NFIA NR2F1 MITF NR5A2 MLX NR5A1 NR2F6 NFATC1 MNT NFIX MAX MEIS2 NFYC NFIL3

Column: pone.0329226.s002.pdf-4-NRF1
Genes (31): RBPJ OVOL1 RUNX1 RBAK SCRT1 PRDM4 SMAD1 PRDM15 POU5F1 PATZ1 PBX3 SOX6 RELA ONECUT2 PKNOX1 SOX5 RUNX3 RXRA RARA RFX3 OTX2 RFX1 SOX13 POU2F2 ONECUT1 RFX5 PRDM1 SCRT2 PAX5 REST RXRB

Column: pone.0329226.s002.pdf-5-SP1
Genes (31): TCF12 THRA SP4 TCF7 TP53 TBX3 TEAD4 USF1 SP2 SP5 TBX21 THRB TEF TFDP1 STAT1 TFE3 TEAD1 TEAD3 TFCP2 SPDEF TBP VEZF1 TGIF2 TAL1 STAT3 USF2 SP3 SPI1 TFAP4 TFDP2 TCF7L2

Column: pone.0329226.s002.pdf-6-YY1
Genes (31): ZNF10 ZIC2 ZFP90 ZNF18 ZEB1 ZFP14 ZBTB11 ZBTB48 ZBTB26 ZKSCAN3 ZNF146 ZNF24 YY2 ZNF140 ZNF134 ZNF189 ZNF121 ZFX ZNF25 ZNF197 ZBTB44 ZFP1 ZBTB33 ZNF148 ZNF157 ZNF232 ZKSCAN1 ZKSCAN5 ZBTB42 ZNF124 ZEB2

Column: pone.0329226.s002.pdf-7-ZNF26
Genes (31): ZNF589 ZNF445 ZNF524 ZNF384 ZNF561 ZNF483 ZNF329 ZNF431 ZNF652 ZNF490 ZNF574 ZNF274 ZNF660 ZNF263 ZNF430 ZNF562 ZNF354B ZNF460 ZNF264 ZNF281 ZNF707 ZNF692 ZNF337 ZNF449 ZNF444 ZNF33B ZNF341 ZNF549 ZNF398 ZNF436 ZNF680

Column: pone.0329226.s002.pdf-8-ZNF740
Genes (31): ATOH8 CHAMP1 ZSCAN4 BCL11A CDC5L SIX4 DACH1 ZNF777 DLX6 ZNF75A SRF ZSCAN22 AHDC1 ATF6 WT1 SIX1 ATF5 BCL11B ZNF790 ZNF792 AR ARNT ZBTB14 ADNP NFE2L1 CREB5 ZNF766 ZNF764 ZNF761 ZSCAN29 NFE2L2

Column: pone.0329226.s002.pdf-9-DMBX1
Genes (31): IKZF3 HIVEP1 E2F3 EMX1 EEA1 EGR2 IRF4 HOXB13 HOXA10 HHEX HOXB5 HMGA2 HOMEZ GATAD2A FOXP4 ERF FOXM1 HOXA5 DZIP1 DMTF1 HMG20A GMEB2 HOXD1 HEYL FEZF1 DRAP1 E4F1 E2F4 ERG FOXS1 E2F1

Column: pone.0329226.s002.pdf-10-IRF9
Genes (31): PRDM10 MXD1 KLF11 KLF16 NFATC3 PBX2 MYBL2 NANOG NR4A1 RELB PPARG MXD4 PBX1 NEUROD1 KLF17 MYNN MXD3 OSR2 PITX1 NKX3-1 KAT7 MEF2B LCORL NCOA3 RREB1 MGA LCOR NFXL1 MIXL1 KLF6 NFE2

Column: pone.0329226.s002.pdf-11-SALL1
Genes (31): SATB2 ZBTB21 THAP9 SNAPC4 ZBTB24 ZBTB34 ZBTB2 TBX18 ZBTB40 ZBTB17 ZBED5 TCF3 THAP1 TEAD2 SKI TRERF1 THAP12 SIX5 TCFL5 SMAD3 SETDB1 ZBED4 ZBTB20 ZBTB10 SP140L SHOX2 SMAD5 ZBTB3 STAT5A TSHZ1 YBX1

Column: pone.0329226.s002.pdf-12-ZBTB43
Genes (31): ZNF20 ZNF101 ZFY ZNF160 ZNF184 ZNF239 ZNF175 ZFP64 ZNF165 ZGPAT ZBTB49 ZNF142 ZBTB6 ZBTB5 ZNF217 ZFP91 ZFP37 ZNF143 ZFP69B ZNF138 ZBTB9 ZFP3 ZNF205 ZBTB7A ZBTB8A ZKSCAN8 ZNF133 ZHX1 ZNF215 ZBTB7B ZNF23

Column: pone.0329226.s002.pdf-13-ZNF250
Genes (31): ZNF319 ZNF324 ZNF362 ZNF354C ZNF426 ZNF577 ZNF513 ZNF366 ZNF394 ZNF331 ZNF397 ZNF423 ZNF41 ZNF576 ZNF302 ZNF503 ZNF3 ZNF518A ZNF512 ZNF407 ZNF408 ZNF34 ZNF318 ZNF316 ZNF580 ZNF257 ZNF558 ZNF48 ZNF511 ZNF311 ZNF579

Column: pone.0329226.s002.pdf-14-ZNF583
Genes (30): ZNF697 ZNF668 ZNF770 ZNF677 ZNF646 ZNF596 ZNF600 ZNF746 ZNF672 ZNF592 ZNF710 ZNF654 ZNF585B ZNF644 ZNF7 ZNF624 ZNF664 ZNF584 ZNF79 ZNF607 ZNF671 ZNF775 ZNF691 ZNF639 ZNF610 ZNF816 ZNF772 ZNF629 ZNF784 ZNF76

Column: pone.0329226.s002.pdf-15-ZNF83
Genes (30): ZNF184 NFE2L1 SP4 ZSCAN12 ZNF12 ZBTB43 ZSCAN20 ZSCAN5C ZBTB1 USF2 MYPOP ATF3 E2F1 ZNF865 ZNF317 NRF1 ZFAT ZNF121 ZNF2 ZSCAN9 ZXDB ZNF850 ZSCAN30 ZNF281 ZSCAN21 ZNF219 ZNF564 ZKSCAN8 ZSCAN25 ZSCAN16

Column: pone.0329226.s002.pdf-29-Unnamed_0
Genes (5): FOXM1 FOXK1 FOXJ3 FOXC1 FOXF2

Column: pone.0329226.s002.pdf-30-Unnamed_0
Genes (5): FOXO1 FOXP4 FOXM1 FOXP1 FOXP2

Column: pone.0329226.s002.pdf-88-ELF1_ETV6_JUNB_CEBPB_ELK4_KLF17_ZNF444_ELK1
Genes (8): ZGPAT AHDC1 ZNF423 NFYB FOXA1 RFX1 BNC2 ESR1

Column: pone.0329226.s002.pdf-88-MAZ_IKZF3
Genes (8): BNC2 SP1 ZGPAT GATA2 FOXA1 RFX1 NFYB JUNB

Column: pone.0329226.s002.pdf-89-IKZF2
Genes (26): PATZ1 USF1 MAFF ZNF263 CEBPG ETV5 TCF7L2 TEAD3 ATF2 CTCFL GATA2 ZGPAT ZBTB7A REST ZIC2 CEBPA GLIS1 FOXA3 RXRB SOX13 NFE2 RUNX3 SP1 NR3C1 NR2F1 RFX1

Column: pone.0329226.s002.pdf-90-PKNOX1
Genes (31): MYC ZBTB8A SOX6 MAFG THRA NRF1 FOXP1 ZNF143 EGR2 GATAD2A NFE2L2 PRDM10 ZNF398 SOX5 SCRT2 MEF2A SP2 FOXO1 SP5 ETV6 KLF1 CREB1 IKZF3 E2F6 VEZF1 HNF4G ELF3 BATF ATF7 NFIA RARA

Column: pone.0329226.s002.pdf-91-ZNF644
Genes (31): HOMEZ RBPJ ZNF331 GATA1 BCL6 OSR2 RELA FOXK1 ESRRA SALL1 BACH1 SP3 TCF3 IRF2 ESR1 WT1 ETV4 CEBPD CREM USF2 PPARG EBF1 ZNF148 ZFX MIXL1 ZSCAN30 RREB1 NFIL3 SRF IRF4 BHLHE40

Column: pone.0329226.s002.pdf-92-MEIS2
Genes (31): NFYB NR2C2 FOXK2 POU2F2 KLF17 RELB FEZF1 MNT ERF TFDP1 MXI1 ZNF366 NFIB TCF7 ZNF384 ONECUT1 ZNF281 ZNF217 ETV1 ZNF24 ZBTB20 ZNF770 KLF9 RFX5 PAX5 ATF4 TBX21 THRB TFE3 STAT1 FOXP4

Column: pone.0329226.s002.pdf-93-ZNF48
Genes (31): MYBL2 NANOG ZEB2 SMAD5 ZXDB ZNF444 KLF10 HNF1A HLF KLF8 RFX3 NFYC ZNF692 HIC2 ZNF600 ELF4 ZNF362 HIC1 NFATC3 E2F4 NR2C1 ETS1 ZNF652 ATF1 ZNF189 ZBTB17 ZNF205 ZSCAN9 TFDP2 MEF2D HMG20A

Column: pone.0329226.s002.pdf-94-ZEB1
Genes (31): SIX1 E2F5 ZNF511 ZNF740 ZBTB26 LCOR PITX1 FOXM1 ZNF449 PRDM4 ZFP64 ZNF341 PBX3 KLF11 FOXP2 IRF1 ZBTB48 ZFP69B ZNF18 NFYA SIX4 KLF6 AHDC1 DRAP1 ZSCAN25 ZNF394 ZSCAN4 DLX6 TAL1 ZFY ZNF423

Column: pone.0329226.s002.pdf-95-MXD4
Genes (31): CUX1 NEUROD1 BCL6B NFE2L1 MLX NCOA3 ZNF792 TBP TEAD1 ZFP37 MGA NR5A1 ZBTB2 LEF1 MZF1 HHEX ZNF664 MEF2B SCRT1 ZNF865 MXD3 ZKSCAN8 GMEB1 ZFP91 ZBTB21 ZNF746 ZBTB10 SP4 NR5A2 ZNF596 GATA4

Column: pone.0329226.s002.pdf-96-PRDM1
Genes (19): HNF1B GFI1 PBX2 ONECUT2 KLF4 NFATC1 PBX1 ZNF121 BMAL1 ZNF574 HIVEP1 ZBTB6 ZNF76 E2F8 ELK4 POU5F1 MYNN SIX5 ELK1

Column: pone.0329226.s002.pdf-97-FOXF2
Genes (31): ZNF710 ZSCAN5C ZNF124 ZBTB14 ZNF660 THAP9 ZNF691 ATF6 HMBOX1 STAT5A ZNF512 ZKSCAN1 E4F1 NR4A1 ZNF7 ZBTB42 HINFP ZNF513 SP140L ZNF580 ZFP1 MITF SPDEF GFI1B ZNF524 CREB3L1 ZNF316 PRDM15 FOXJ3 ZNF629 ZNF3

Column: pone.0329226.s002.pdf-98-TGIF2
Genes (31): ZNF784 SMAD1 GZF1 YY2 E2F1 ZNF142 ZSCAN29 MXD1 ARNT IRF9 ZKSCAN5 ZSCAN22 OVOL1 ZNF577 ZNF610 HMGA2 KLF13 SETDB1 HOXA5 MEIS1 RUNX1 TFCP2 ZNF175 ZNF646 TEF ZNF558 DDIT3 HOXD13 ZBTB40 ZBTB33 ZSCAN16

Column: pone.0329226.s002.pdf-99-GTF2I
Genes (31): TBX3 NFIX ZNF639 ZNF83 BCL11A RBAK ZNF239 ZNF777 ZNF549 ZNF329 ZBTB7B ZNF483 FOXQ1 ZNF34 ZNF503 ZNF680 DACH1 HSF2 ZBTB49 ZNF764 GMEB2 ZNF677 DMBX1 ZBTB11 ZNF607 ZNF576 ZNF430 CDC5L ADNP ZNF584 ZFP3

Column: pone.0329226.s002.pdf-100-ZSCAN12
Genes (30): ATF5 THAP1 ZNF436 HOXA10 ZNF146 SHOX2 ZNF583 ZBTB43 ZNF257 ZBTB9 ZBTB3 NKX3-1 ZNF12 ZNF431 ZNF772 OTX2 ZNF585B ZNF775 CREB3 ZNF79 ZNF589 ZNF761 HOXD1 TBX18 ZBTB24 ZNF133 ZNF138 ZNF460 TEAD2 ZNF215

Column: pone.0329226.s002.pdf-101-ATOH8
Genes (31): ZNF33B SNAPC4 ZBTB34 ZNF445 ZNF250 TP53 ZNF668 ZNF23 E2F3 ZNF816 SATB2 ZNF160 HOXB5 TSHZ1 ZFP14 ZNF134 ZNF397 EEA1 CREB5 ZNF337 ZNF319 ZNF75A ZNF790 ZNF41 TCFL5 ZNF184 SMAD3 HOXB13 FOXS1 ZNF140 ZNF165

Column: pone.0329226.s002.pdf-102-KLF12
Genes (22): THAP12 ZNF232 ELF2 ZNF318 BHLHA15 ZNF324 ZNF490 ZNF20 ZNF274 ZNF707 ZBTB5 DMTF1 ZNF25 ZKSCAN3 ZHX1 ZNF26 ZNF624 ZNF562 ZSCAN20 YBX1 ZNF302 EMX1
